Paper: PMC12217331
Gene lists read by software from the paper's tables and supplementary files (Rummagene). Names were converted to human gene symbols, whatever the organism studied; row order is not kept.

Column: 41598_2025_7572_MOESM1_ESM.xlsx-Table_S4-Enrichr_Pathways_MSigDM_Hallmark_2020___Enriched_pathways_in_KO_cells_versus_WT_cells_under_hypoxia_analysing_downregulated_DEGs_with_log2FC_0_3
Genes (597): ABI3BP, ACAA2, ACADS, ACOT11, ACOT13, ACTA2, ACTR6, ADCK5, ADGRG5, ADM, ADPRH, AGA, AIRE, ALDH3B1, ALDOA, ALDOC, AMOTL2, ANAPC10, ANGPT4, ANGPTL4, ANKRD37, ANKRD42, AP2S1, AP3S1, APLN, APOL6, APOOL, ARAP3, ARHGAP5, ARHGDIG, ARL1, ARL4D, ARL6IP5, ARMC6, ARMCX6, ASPG, ATL1, ATP5F1C, ATP5F1E, ATP5ME, ATP5MJ, ATP5MK, ATP6V0E1, AWAT2, B2M, B9D1, BAMBI, BBLN, BBS5, BCCIP, BDH1, BDH2, BET1L, BLOC1S1, BLZF1, BNIP3, BOK, BOLA1, BPHL, BRIX1, BSG, BTF3, BUB3, C12orf57, C1D, C1GALT1C1, CALM2, CAPG, CAPZB, CASP12, CAV3, CBR1, CBR3, CCDC85B, CCN5, CCNE2, CCS, CCT6A, CD151, CD24, CD302, CD63, CDC34, CDK7, CDNF, CEBPD, CELA1, CENPK, CENPP, CENPQ, CETN2, CETN3, CFAP100, CFAP36, CFDP1, CGREF1, CHCHD1, CHCHD3, CHID1, CHM, CHRDL1, CHRNB2, CLEC2D, CLIC1, CLK1, CLYBL, CMC1, CMKLR2, CNMD, CNN1, COLEC12, COMMD6, COMTD1, COPS2, COPS9, COX17, COX20, COX4I1, COX7A2L, COX7B, COXFA4L2, CPXM2, CRCT1, CRIPT, CRLF3, CRYL1, CSGALNACT1, CSRP1, CST3, CTHRC1, CTNNBL1, CTSZ, CTU2, CTXN1, CYBA, DBI, DBNDD2, DCN, DDIT4, DEGS1, DENND2B, DEPDC1, DHRS3, DHRS4, DMD, DNAJB9, DNAJC12, DOK1, DPH1, DPH3, DPM1, DRC9, DSEL, DSTN, DUSP1, DYNLT2B, DYNLT3, ECE2, ECRG4, EED, EEF1AKMT2, EEF1D, EEF1E1, EGLN3, EHHADH, EIF2A, EIF3E, EIF3K, ELN, ELOC, ENDOG, ENKUR, ENO1, ENO3, ENY2, ERP29, ESCO1, ESCO2, ETFRF1, EXOSC2, F3, FAAH, FABP4, FABP7, FADS3, FAH, FAM114A1, FAM156A, FAM162A, FAM174A, FANCC, FAP, FBXO17, FBXO4, FDX1, FEZ2, FKBP11, FKBP7, FKBP8, FLNB, FSIP1, FUNDC1, G0S2, GADD45G, GADD45GIP1, GALK1, GALR2, GAPDH, GAS6, GATD1, GBE1, GBP2, GFER, GGTA1, GINS2, GLIPR1, GLMN, GLO1, GLRX2, GLRX3, GNG11, GNPNAT1, GPR180, GPR35, GPX8, GULP1, H1-1, H1-2, H1-5, H2AC11, H2AC13, H2AC4, H2AC6, H2AJ, H2BC12, H2BC3, H3C1, H3C10, H3C2, H3C3, H3C7, H4C1, H4C2, H4C3, H4C4, H4C6, HACD1, HAT1, HAUS1, HAX1, HCK, HCN2, HDDC2, HDHD2, HIBADH, HIGD1A, HMGN5, HPRT1, HRCT1, HSBP1, HSD17B4, HSPA14, HSPB2, HSPE1, IER3, IL34, IL6, ILK, ITIH2, KCNAB2, KDELR3, KIF18A, LDHA, LIMS2, LIPT2, LMOD1, LPIN3, LPL, LRFN4, LRP2BP, LRP4, LRRC17, LRRC39, LRRCC1, LRRIQ3, LSM3, LSM5, LUM, LZTFL1, MAFF, MAGOH, MAGOHB, MAP4K3, MCFD2, MCRIP2, MCTS1, MED21, MED27, MGMT, MGST1, MIF, MIX23, MLF1, MME, MNDA, MOGAT2, MPHOSPH10, MRPL13, MRPL14, MRPL16, MRPL20, MRPL22, MRPL28, MRPL32, MRPL57, MRPL58, MRPS18A, MRPS18C, MRPS21, MRPS28, MRPS33, MRPS6, MSRA, MUSTN1, MVB12A, MXD3, MYL6, NACA, NAP1L4, NARF, NAT14, NAT2, NDUFA1, NDUFA3, NDUFA5, NDUFA8, NDUFAF2, NDUFB4, NDUFC1, NDUFV2, NFS1, NHEJ1, NHP2, NIPAL2, NLRP2, NME4, NOL3, NOP10, NSMCE1, NUCB2, NUDT16, NUPR1, OAT, OCIAD2, P4HA1, P4HA2, PAFAH1B3, PAIP2, PALMD, PARP9, PCNA, PCOLCE2, PCP4L1, PDCD10, PDCD6, PDK1, PDK4, PDRG1, PFDN4, PFKL, PGF, PGK1, PGP, PHOSPHO2, PIGBOS1, PIGQ, PIM3, PKIG, PLA2R1, PLAT, PLCXD2, PLEKHO1, PLIN2, PLPP3, PLSCR2, PLTP, PMM1, PMP2, POLR2K, POLR3K, PPIL3, PPME1, PPP2CA, PRDX5, PRELID2, PRRG2, PSMA2, PSMA7, PSMB4, PSMB6, PSMC3, PSMC6, PSMD14, PSMD8, PSMD9, PSME2, PSMG1, PSTK, PTPRZ1, PTRH1, PYCR3, RABL3, RAD51AP1, RALY, RAMP1, RAP1A, RASSF4, RASSF7, RBIS, RBX1, RCBTB2, RCN3, RDH10, RER1, RGS17, RGS4, RNF114, RNF139, RNF149, RNF168, RPA2, RPA3, RPE, RPL13A, RPL15, RPL22, RPL22L1, RPL23, RPL26, RPL31, RPL32, RPL35A, RPL36A, RPL37, RPL37A, RPL39, RPP30, RPS11, RPS14, RPS17, RPS24, RPS25, RPS26, RPS27L, RPS3, RTP4, RTRAF, RWDD2B, RXYLT1, S100B, S100G, SALL4, SAMD1, SAMD9L, SBSN, SCCPDH, SCOC, SDCBP2, SDF2, SDHAF3, SDHB, SEC13, SEC22A, SEC61G, SERF1A, SERF2, SERP1, SERPINH1, SF3B5, SF3B6, SH3BGRL, SHLD1, SKAP2, SLC1A6, SLC24A5, SLC25A17, SLC25A4, SLC25A5, SLC27A1, SLC33A2, SLC35B2, SLC66A2, SLC8B1, SLF1, SMIM15, SMPD2, SNAP47, SNAPC5, SNRPB2, SNRPD1, SNRPD2, SNRPE, SNTA1, SNX2, SNX21, SNX22, SPATA1, SPC25, SPCS1, SPIN4, SRPX2, SSB, SSBP1, SSNA1, SUGT1, SUMO3, SYTL2, TAF1D, TAGLN, TALDO1, TANK, TBCA, TCEAL8, TCEAL9, TCF19, TEK, TES, TFPI, TGDS, TGM2, THOC1, THOC7, THYN1, TIMM8B, TIPIN, TKTL1, TM2D3, TMEFF1, TMEM126B, TMEM161A, TMEM167A, TMEM208, TMEM45A, TMEM50A, TMSB4X, TMX3, TNFRSF11B, TNFRSF12A, TNFRSF9, TPD52L2, TPI1, TPM2, TRAPPC6A, TRNAU1AP, TSC22D1, TSEN15, TSLIG1, TSPAN17, TSPAN4, TSPO, TSSK6, TTC3, TTLL3, UBA2, UBA7, UBE2E1, UBE2E2, UCKL1, UCMA, UFM1, UGP2, UNC50, UQCRB, UQCRC2, UQCRH, VAMP4, VAMP5, VAPB, VDAC2, VHL, VPS26C, VPS45, VSIR, VWA1, WDR53, WDR55, WFDC3, WRAP73, WWOX, XRCC4, YIPF5, YME1L1, ZC2HC1A, ZDHHC2, ZFP62, ZMAT2, ZNF616

Column: 41598_2025_7572_MOESM1_ESM.xlsx-Table_S6-Fig_5a; 41598_2025_7572_MOESM1_ESM.xlsx-Table_S8-Suppl_Fig_5b
Genes (63): ANO9, AP2A2, B4GALNT4, BET1L, BRSK2, CD151, CDHR5, CEND1, CHID1, CIMAP1A, CRACR2B, CTSD, DEAF1, DRD4, DUSP8, EPS8L2, GATD1, HRAS, IFITM1, IFITM10, IFITM2, IFITM3, IFITM5, IRF7, KRTAP5-1, KRTAP5-2, KRTAP5-3, KRTAP5-4, KRTAP5-5, KRTAP5-6, LMNTD2, LRRC56, LSP1, MOB2, MUC2, MUC5B, MUC6, NLRP6, PANO1, PGGHG, PHRF1, PIDD1, PKP3, PNPLA2, POLR2L, PRR33, PSMD13, PTDSS2, RASSF7, RIC8A, RNH1, RPLP2, SCGB1C1, SCT, SIGIRR, SIRT3, SLC25A22, SYT8, TALDO1, TMEM80, TNNI2, TNNT3, TOLLIP

Column: 41598_2025_7572_MOESM1_ESM.xlsx-Table_S6-Fig_5c
Genes (10): CD151, DEAF1, GATD1, HRAS, IRF7, LMNTD2, PHRF1, RASSF7, RNH1, TMEM80

Column: 41598_2025_7572_MOESM1_ESM.xlsx-Table_S8-Suppl_Fig_5c
Genes (9): CD151, DEAF1, GATD1, HRAS, IRF7, PHRF1, RASSF7, RNH1, TMEM80
